Gene lists read by software from the paper's tables and supplementary files (Rummagene). Names were converted to human gene symbols, whatever the organism studied; row order is not kept.

Genes (10): CCDC142, EMP2, KDM5A, KLHL5, KLHL6, MAF, ONECUT2, OSBPL6, PRKAA2, RASGRF2
Column: bjc2013795x6.xls-suppl_table_5-Top_10_gene_targets_of_miR-1290
Caption: Click here for additional data file

Paper: PMC3929876
